Paper: PMC6635466
Gene lists read by software from the paper's tables and supplementary files (Rummagene). Names were converted to human gene symbols, whatever the organism studied; row order is not kept.

Column: fcell-07-00125.nxml--Abbreviation
Caption: genes involved in the epigenetic control of cellular identity and function (see below, and **Table 1**)  Epigenetic regulators altered in human primary immunodeficienciesDNMT3BZBTB24CDCA7HELLS4p deletion, WHSC1KMT2DKDM6A (UTX)EHMT (GLP)KMT2A (MLL)SMARCAL1INO80CHD7RNU4ATACWASAID
Genes (8): ZBTB24, AICDA, EHMT1, HELLS, CDCA7, WAS, DNMT3B, NSD2

Column: fcell-07-00125.nxml--Affected_gene
Genes (10): ZBTB24, CHD7, CDCA7, DNMT3B, HELLS, INO80, WAS, AICDA, SMARCAL1, KMT2D
